Paper: PMC9164575 (part 2 of 7)
Gene lists read by software from the paper's tables and supplementary files (Rummagene). Names were converted to human gene symbols, whatever the organism studied; row order is not kept.

Column: 13045_2022_1291_MOESM17_ESM.xlsx-Table_S5B-Unnamed_14
Genes (554): CASP10, ANTXR1, MMP10, SVIL, G6PD, PDLIM3, DCN, FHOD1, ALOX15, RSU1, SOD3, SFRP4, ANXA6, CACNA2D1, CPVL, CTSC, ALB, SNTB2, FILIP1L, LBP, TNS1, PREX1, HLA-DRB4, PTPRC, C8G, STK10, HMOX1, ECM1, EFEMP2, SPON1, RAB23, DES, FERMT2, COL8A1, CD44, PTGIS, S100B, ARHGAP30, PRG2, GIMAP4, THBS2, NEXN, DPYSL3, ASPN, ABCD1, UBASH3B, CDK9, COL1A1, RASAL3, TLN1, DOK3, C4A, MMP2, GPX8, GGT5, SAMHD1, NXN, MMP11, PCOLCE, ARHGAP45, C5, TRIM47, PTX3, PPFIBP1, LMCD1, PRG3, CYBB, S100A10, CLEC3B, PSTPIP2, IGLL5, DAPK3, NNMT, MACF1, LPP, CFH, MFGE8, CD109, SPECC1, TIMP1, SORBS2, NID1, ZYX, C8B, DPYSL2, LRRC15, PLCB2, KRT2, FHL1, ENTPD1, AMBP, F2, SERPINA1, CASP14, CORO1C, CP, LOXL1, CD38, IL16, TOM1, MAOB, CDA, DENND2B, SERPINF1, TPM1, RFTN1, DPYD, KCTD12, CFI, HSPB6, MYO1F, HK3, DNM1, CORO1A, DYNLT1, ISLR, NCKAP1L, HLA-DRA, SDSL, COMP, PPP1R18, MYL9, KCTD5, ARAP1, TYMP, LCP1, PAPSS2, CPA3, APOH, RRAS, GBP5, RCSD1, LPCAT2, PLXDC2, RBP1, CD14, IRAG1, CD55, SAMD9, BAG2, FLNA, VCL, SPARC, PRKCB, ISG20, NID2, ANXA1, ELMO1, PLCG2, PRTN3, RHOG, CES1, ELANE, ILK, TNS2, FKBP10, ACP2, COL4A1, CAVIN3, SIGLEC1, CTHRC1, STEAP4, TBC1D10C, IFIT5, KCNAB2, ACE, HLA-DPB1, NAAA, INPP5D, SYNE1, MYH11, CFL2, RARRES2, ANXA5, SOD2, PDLIM4, SERPINB13, SMTN, S100A9, COL18A1, MRPS18A, COL14A1, IL18, CRTAP, TDRD7, CYP7B1, PPP2R5B, ITIH3, RAB31, FMNL2, TRIM22, STING1, ACTBL2, LAMC2, DNAJB4, KANK2, ENPEP, PRELP, APBB1IP, MCAM, AIF1, SEC11C, FTL, GLRX, MXRA5, PARVB, ICAM3, RNASE2, EHD2, RAC2, STAB1, IL4I1, IFI16, VTN, PODN, LTBP1, CELF2, DPM1, IFI30, HPX, FLNC, AP1S2, POLE, CD163, P3H4, PHLDB1, PALLD, NADK, SERPINB9, S100A7, MYLK, SULF1, ELMO2, CMA1, PADI4, SERPINE1, DSG3, ITPRID2, CRYAB, CD82, CHMP4A, CHI3L1, ITGA7, DEF6, ABI3, HLA-E, UBE2J1, PLOD2, FABP4, TTC39B, LAMA3, PDLIM2, SACK1A, SYNPO2, THBS1, WARS1, TNXB, C1QB, LCP2, CFB, MICAL2, ALDH1A3, EHD1, IFIT3, MMP14, MYH10, RAB27A, LRP1, ITIH1, COL15A1, GIMAP8, CAVIN1, AEBP1, UTRN, ITGA5, GIMAP1, HOPX, CNN3, MAP1B, WDFY4, FKBP7, SERPINA3, CPB2, AFM, CNN1, COL7A1, FYB1, PTGS1, EPDR1, BICD2, PTPRE, TLN2, GNB4, COL1A2, PDLIM7, SERPINB1, LRRC8C, ADA, TPM3, PDGFRB, SIPA1, C1S, GFPT2, TBXAS1, LTBP2, SRPX, GUCY1B1, BIN1, SRPX2, TMEM119, MMP8, LCN2, ITGAL, VAV1, SERPINB8, ACTG1, GPC6, SERPINA5, CSRP2, REXO2, FBLN1, TP53I3, GBP1, AFAP1, SH3KBP1, ARHGEF17, EPX, DOCK10, CPZ, KRT1, ACTB, ANTXR2, LUM, C1QC, KRT5, VASN, PLEKHO2, DPT, COL3A1, EFEMP1, TAX1BP3, GIMAP7, TGM2, PLAU, TCIRG1, HTRA3, FES, THEMIS2, WAS, SFXN3, ARRB2, C3, ABI3BP, LAMC1, GSN, ITGA1, VSNL1, VCAN, TIPE2, MFAP4, ICAM1, IQGAP2, DOCK11, CNTN1, ORM1, SAMD9L, COL6A1, RAP1A, UAP1, COL6A3, LGALS1, LRG1, FN1, ALDH3A1, DMD, HCK, CD81, SH3BGRL, LMOD1, OLFML1, COL5A1, SGCD, NCF4, NFKB2, EVL, C7, NCK1, BIN2, PADI2, MNDA, IFIT1, POTEI, PARVG, ITIH2, PGLYRP1, NPRL3, TGFBI, S100A12, GMFG, HSPB7, ALDH3B1, DNAJC3, ZNRD2, FNDC1, IGFBP7, EBNA1BP2, IKBIP, CTSG, BST1, DOK2, CALD1, AHCYL1, FKBP11, TCP11L1, RAB6A, PLEK, IGFALS, CLC, NRP1, PIK3CA, CCDC88B, P4HA2, MMP9, LAMA4, C8A, TPM4, ACAP1, ITGAX, MYADM, ELN, IDO1, SLC27A2, GPSM3, NCF1, CLIC4, ITGB2, COL21A1, BPI, IFITM1, GPX3, COL5A2, SLMAP, ARSB, S100A2, LOX, APOBR, LAMB3, SELENOM, PHLDB2, GLIPR2, PALD1, GNAI2, PARVA, TGFB1I1, AHNAK2, CASP4, CILP, C6, C1R, ARHGAP4, CAP2, WIPF1, L3HYPDH, THY1, TBC1D2, IKBKG, CLEC11A, NIBAN1, LTF, TRIM21, FTH1, F13A1, HYCC1, GNG2, CNN2, MYL6, FBLIM1, CAV1, TIMP3, SERPINB2, CHPF, FKBP5, FMNL1, FBLN2, SORBS1, SBSPON, ITGA11, PLG, MRC1, P3H1, TPM2, TNC, FMOD, PTPRJ, COL6A2, CDH11, SYNM, CAVIN2, FBN1, PDLIM5, TMOD1, APCS, VIM, IFIT2, ARHGAP25, RNASE3, MXRA7, TNFAIP8, LAMB1, AMPD3, HTRA1, MAP1A, MZB1, AOC3, S100A8, MMP12, EMILIN1, ORM2, ITPR1, CLPTM1L, NCF2, PRKG1, OGN, HCLS1, ITIH4, CLIC2, CDK6, RCN3, FBLN5, ANKRD44, MYO1G, JCHAIN, GNE, PDIA5, CSRP1, MFAP2, ITGAM, ME1, LAMA2, PXDN, TAGLN, DOCK2, C9, RENBP, HP, ACOT9, GCLM, ACTN1, TRIM3, CCDC80, KLKB1, PGM5, ANXA3, MRC2

Column: 13045_2022_1291_MOESM17_ESM.xlsx-Table_S5E-FGFR3-signature
Genes (5): TMPRSS4, FGFR3, IRS1, PTPN13, SEMA4B

Column: 13045_2022_1291_MOESM17_ESM.xlsx-Table_S5E-Wild-type-p53
Genes (7): CNN1, FLNC, PGM5, MFAP4, PCP4, MYH11, DES

Column: 13045_2022_1291_MOESM17_ESM.xlsx-Table_S5E-Differentiation
Genes (8): TMEM163, BHMT, SNX31, DHRS2, GRHL3, SPINK1, PPARG, HPGD

Column: 13045_2022_1291_MOESM14_ESM.xlsx-Table_S2A-12q15
Caption: genes (CAGs), in which 555 were identified in our cohort (Fig. 2D; Additional file **14**)  Additional file 14. Table S2: CNV information in UC cohort. Related to Figure 2, Additional file 2: Fig. S2. A. This sheet contains somatic copy number gains and the relevant genes. B. This sheet contains somatic copy number losses and the relevant genes. C. List of cancer-associated genes (CAG), see Methods “Defining cancer-associated genes (CAG).” D. Lists of significant positive cis-effects in CNA-Protein and CAN-mRNA of chromosome 5p. E. Lists of significant positive cis-effects in CNA-Protein and CAN-mRNA of chromosome 7q
Genes (8): FRS2, CPSF6, CPM, YEATS4, CCT2, LYZ, BEST3, LRRC10

Column: 13045_2022_1291_MOESM14_ESM.xlsx-Table_S2A-1q23_3
Genes (13): NIT1, UFC1, DEDD, PFDN2, ITLN1, TSTD1, ARHGAP30, NECTIN4, USF1, KLHDC9, USP21, ITLN2, F11R

Column: 13045_2022_1291_MOESM14_ESM.xlsx-Table_S2A-19q13_31
Genes (7): PSG4, PSG11, PSG6, PSG7, PSG2, PSG5, PSG1

Column: 13045_2022_1291_MOESM14_ESM.xlsx-Table_S2A-17q12
Genes (10): CCL3L3, TBC1D3F, TBC1D3B, TBC1D3H, TBC1D3G, CCL3L1, CCL4L2, TBC1D3L, TBC1D3K, CCL4L1

Column: 13045_2022_1291_MOESM14_ESM.xlsx-Table_S2A-3p25_2_1
Genes (8): TIMP4, MKRN2, RAF1, MKRN2OS, PPARG, TMEM40, TSEN2, SYN2

Column: 13045_2022_1291_MOESM14_ESM.xlsx-Table_S2A-21q22_3
Genes (7): KRTAP10-5, KRTAP10-8, KRTAP10-9, KRTAP10-7, KRTAP10-6, TSPEAR, KRTAP10-4

Column: 13045_2022_1291_MOESM14_ESM.xlsx-Table_S2A-17q12_1
Genes (14): PGAP3, STARD3, NEUROD2, ERBB2, FBXL20, MED1, PNMT, IKZF3, TCAP, STAC2, CDK12, MIEN1, PPP1R1B, GRB7

Column: 13045_2022_1291_MOESM14_ESM.xlsx-Table_S2A-4q13_2
Genes (6): UGT2B15, UGT2A3, UGT2B11, UGT2B7, UGT2B28, UGT2B10

Column: 13045_2022_1291_MOESM14_ESM.xlsx-Table_S2A-1p34_3
Genes (18): BMP8A, NT5C1A, TMCO2, OXCT2, HPCAL4, PABPC4, MYCL, MACF1, PPT1, TRIT1, PPIE, CAP1, COL9A2, BMP8B, RLF, HEYL, ZMPSTE24, MFSD2A

Column: 13045_2022_1291_MOESM14_ESM.xlsx-Table_S2A-7p21_2
Genes (18): AGMO, POLR1F, LRRC72, BZW2, SOSTDC1, SNX13, MEOX2, ANKMY2, AGR3, FERD3L, TSPAN13, AGR2, TWIST1, PRPS1L1, CRPPA, AHR, DGKB, HDAC9

Column: 13045_2022_1291_MOESM14_ESM.xlsx-Table_S2A-3q29
Genes (62): LRCH3, SMCO1, UTS2B, NCBP2, MUC20, WDR53, LRRC15, PIGX, MB21D2, PAK2, MUC4, BDH1, HES1, NRROS, RUBCN, TM4SF19, ACAP2, TFRC, DLG1, TMEM207, PYDC2, DRC9, PPP1R2, ATP13A5, GMNC, SLC51A, XXYLT1, APOD, SENP5, GP5, OSTN, IL1RAP, UBXN7, RNF168, LSG1, FGF12, LPP, CPN2, TP63, P3H2, ATP13A3, TPRG1, PCYT1A, CCDC50, PLAAT1, FAM43A, DYNLT2B, CEP19, TMEM44, CLDN1, PIGZ, NCBP2AS2, FBXO45, FYTTD1, CLDN16, TNK2, MELTF, ZDHHC19, RPL35A, OPA1, LMLN, ATP13A4

Column: 13045_2022_1291_MOESM14_ESM.xlsx-Table_S2B-13q14_2
Genes (6): CYSLTR2, RB1, LPAR6, FNDC3A, RCBTB2, MLNR

Column: 13045_2022_1291_MOESM14_ESM.xlsx-Table_S2B-22q12_2
Genes (6): SMTN, INPP5J, RNF185, PLA2G3, SELENOM, LIMK2

Column: 13045_2022_1291_MOESM14_ESM.xlsx-Table_S2B-4q12
Genes (5): CRACD, PAICS, PPAT, CEP135, AASDH

Column: 13045_2022_1291_MOESM14_ESM.xlsx-Table_S2B-12q13_13
Genes (11): KRT76, KRT78, KRT8, KRT3, KRT72, KRT77, KRT2, KRT73, KRT1, KRT79, KRT4

Column: 13045_2022_1291_MOESM14_ESM.xlsx-Table_S2B-20p13
Genes (13): SNPH, RSPO4, TCF15, SDCBP2, ANGPT4, TMEM74B, SRXN1, FAM110A, RAD21L1, C20orf202, SLC52A3, SCRT2, PSMF1

Column: 13045_2022_1291_MOESM14_ESM.xlsx-Table_S2B-9q34_3_1
Genes (23): RNF224, TMEM203, NOXA1, MRPL41, RNF208, NDOR1, EHMT1, SLC34A3, EXD3, STPG3, NSMF, ZMYND19, TUBB4B, NRARP, CACNA1B, TOR4A, ARRDC1, CYSRT1, DPH7, CIMIP2A, PNPLA7, ENTPD8, NELFB

Column: 13045_2022_1291_MOESM14_ESM.xlsx-Table_S2B-19q13_42
Genes (10): KIR2DL3, KIR2DL1, KIR3DL1, KIR2DS1, KIR2DL4, KIR2DS2, KIR2DL2, KIR3DL3, KIR2DS4, KIR2DS3

Column: 13045_2022_1291_MOESM14_ESM.xlsx-Table_S2B-8q24_3
Genes (24): LRRC14, GPT, CPSF1, KIFC2, SLC39A4, C8orf33, PPP1R16A, ZNF250, C8orf82, ZNF7, LRRC24, ZNF517, ZNF16, ARHGAP39, SLC33A2, VPS28, TONSL, RECQL4, ZNF251, RPL8, ZNF34, COMMD5, FOXH1, ZFTRAF1

Column: 13045_2022_1291_MOESM14_ESM.xlsx-Table_S2B-5q11_2
Genes (34): ACTBL2, PLK2, FST, SETD9, IL31RA, ITGA2, GZMA, ESM1, RAB3C, PLPP1, GPX8, MCIDAS, SLC38A9, ANKRD55, SNX18, IL6ST, MOCS2, DHX29, CDC20B, HSPB3, MTREX, GPBP1, MIER3, GAPT, DDX4, ARL15, MAP3K1, ITGA1, PARP8, ISL1, GZMK, NDUFS4, PELO, CCNO

Column: 13045_2022_1291_MOESM14_ESM.xlsx-Table_S2B-18q21_33
Genes (11): SERPINB11, SERPINB10, SERPINB4, SERPINB3, SERPINB7, SERPINB12, SERPINB5, HMSD, SERPINB2, SERPINB8, SERPINB13

Column: 13045_2022_1291_MOESM14_ESM.xlsx-Table_S2C-Cancer_associated_genes_CAG
Genes (591): RPL5, BCL10, GPR68, MAP3K4, ELL, KMT2A, TSC1, TNFRSF17, SMC3, TAF15, MAP2K4, CDKN2C, SMAD2, RNF213, TAL1, ZBTB7C, PIK3R2, LIN9, KDM6A, SKP2, ATF7IP, TRAF7, PIM1, NCKIPSD, RARB, CNBD1, ARHGAP26, ERBB3, CCDC6, KDM5C, STK11, TCF3, MTUS1, PDGFRA, MYC, ASXL2, MUTYH, LYN, AXIN2, AKT1, TGFBR2, NFKB2, ELOC, SMARCB1, HLA-B, AFF1, LZTR1, H3-3A, MAX, LIMD1, EGR3, PTPRD, CHD8, MAP2K1, SPTAN1, ZMYM3, FRK, MERTK, KEAP1, ELF4, SOCS1, TRAF3, PICALM, SOX9, PHB1, PBRM1, AURKA, FGFR1, IRF1, PLXNB2, ACVR1B, CYLD, RBL2, FOXA2, PTTG1, RPS6KA3, ZFP36L2, PML, CADM4, HOXA9, PDS5B, IRF2, PGR, DNMT1, ABL1, PDGFRB, NPM1, DPH1, TPR, NKX2-1, TMEM127, ERRFI1, BTG2, PSIP1, BRMS1, SPECC1, CUL1, CREBBP, MET, PIK3CA, IL7R, SMARCA1, PIK3CG, RNF111, LITAF, SH3GL1, HLA-A, HTATIP2, YAP1, SETBP1, PTPN11, MYH9, CDH1, CDK12, DLEC1, GNA11, GPS2, PLCG1, RFC1, ZDHHC17, AJUBA, HCK, KCTD11, FLI1, KLK10, CIC, MAF, CDKN2D, SOS1, PAF1, NFE2L2, ARHGEF5, EXT1, BRCA2, PPP6C, DDIT3, USP4, PLPP5, PTEN, IDH1, U2AF1, FLT3, FES, USP9X, RPL22, TET2, DMTN, FAM120A, PRKAR1A, BRCA1, DACH1, CDKN1A, NCOR1, FYN, B2M, LGR6, RUNX1, SASH1, JAZF1, RHOA, TBL1XR1, STARD13, CTNND1, HIC1, PTPDC1, CBFB, HPGD, RPS6KA2, MSH6, PCBP1, CDK4, MTSS1, AMER1, CTNNB1, FLCN, INPPL1, CCNL1, MXI1, RNF43, POU2AF1, KRAS, ING4, NUP93, EVI2B, EPB41L3, SIRT4, FUBP1, IDH2, PDGFD, BANP, MAPKAPK5, DIAPH2, MYEOV, JAK2, NUP133, HOPX, GSDME, ARAF, TNFAIP3, TRIM24, ALB, THRAP3, SCAF4, STAG2, ZFP36L1, DAZAP1, RAP1A, ASXL1, PRDM1, TBC1D3, FGF3, PTPRC, ATXN3, AKT2, RBM15, DHX9, ROS1, SMC1A, PAX5, BRCC3, CDKN2A, FGF5, PTCH1, GMPS, KMT2C, VHL, PMS1, GLI1, MLLT3, HRAS, TCHP, EZH2, CACNA1A, SRSF2, AFF4, YES1, DNMT3A, DLC1, TP73, PIK3R1, VAV1, TBX3, PAX7, ZBTB16, ATRX, POLQ, BCAS3, HGF, RARA, SS18, FGR, UFL1, RASSF1, ZFYVE19, EPS15, MECOM, SMARCA4, TCL1A, CHEK2, DAB2, NPRL2, ARHGEF12, TXNIP, BMI1, SETD2, MYCN, LATS1, WWTR1, TP53INP1, MN1, PLEKHO1, ATM, STYK1, CYSLTR2, MUC1, AXL, SPOP, SMO, ALK, CHD3, XRN1, ERBB2, ING1, PINX1, MGA, ACVR2A, PTMA, GRIN2D, KRT222, FOXA1, ATR, ZMYM2, CHD5, ZFHX3, MTOR, TENT5D, WNT3, KEL, FH, GNAQ, DICER1, CEBPA, RB1, NTRK1, CARD11, ERG, RAD21, NOTCH2, PPM1D, CARS1, PRKCI, NF2, NSD1, GNAS, FLNA, FOXL2, MAPK1, SOX17, EEF2, AKAP13, FOS, ETS1, H3-5, PLK2, TFPT, MSH2, MACF1, GNA13, APC, DIS3L2, PDCD4, TP63, MCF2L, DOCK4, EEF1A1, NOTCH1, WNT1, KLF4, PIK3CB, MLLT11, TCF12, COL5A1, MCTS1, GATA2, BCL3, EP300, JAK1, KIT, FCGR2B, CREB3L3, CUL3, SEC31A, NF1, NET1, VWA5A, EPHA3, FOXO4, LYL1, BCAS4, H1-4, NIPBL, ZNF133, BIN1, AXIN1, SIN3A, AIM2, CREB3L2, HUWE1, EPAS1, ESR1, MPL, TCP10L, PHLPP2, GAS7, SET, TRIM37, KLF5, PHLPP1, TGIF1, KMT2D, BCL2, EFNA1, CREBL2, MED12, DDX6, ERBB4, MLLT10, TP53, MYB, SMAD4, BCR, CDKN1B, ELAC2, BRD7, AKIP1, RASSF5, USP6, TCF7L2, ARHGAP20, FGFR2, FOXO3, TSC2, TLX1, TFG, TCTA, STIL, JUN, CD70, PLEKHG2, ZCCHC12, FYRD1, RET, FSTL3, RBL1, CDC73, PRR5, PBX1, BCL2L11, NR4A3, FAT1, MCF2, JAK3, KMT2B, ARID5B, CTCF, SUSD2, ZC3H12A, TAF1, SF1, EGFR, RASSF4, BAP1, PHF6, CSF1R, HIF3A, FOXQ1, RUNX1T1, KANSL1, POLRMT, RBM10, NDRG2, HMGA2, PHLDA3, KAT6A, CNOT9, EWSR1, ARID1A, NCOA1, ARID2, AFDN, PALB2, MFHAS1, FBXW7, MDM4, ETV1, FGFR3, CADM1, GATA3, CCND1, SPI1, NKX3-1, PYCARD, PMS2, MAFB, ETV6, CDK2AP1, ENTPD5, TOP1, LETMD1, CDKN1C, CSDE1, PDGFB, FER, CRK, PRCC, MUC6, LMO2, GABRA6, RECK, MAP3K1, LZTS1, ARHGAP35, PPP2R1A, SUFU, DAPK3, NSD3, ASPSCR1, CMC4, CCN4, MDM2, EIF1AX, BRAF, RRAS2, ZNF521, DCUN1D1, RHEB, ACVR1, KIF1A, MGMT, IRF6, CBL, POLE, RBMX, PYHIN1, MLLT1, XPO1, DMD, ELF3, PAX3, RXRA, EPHB2, WT1, CHD4, ZBTB7B, MEN1, TPM3, BAX, GTF2I, SF3B1, DEK, FRAT1, IL6ST, ZBTB20, SUZ12, RIT1, BTG1, TSHR, RB1CC1, RHOB, XAF1, LHX4, NCOA4, ARID1B, BCL6, AGR2, SPTA1, NSD2, ARID3B, APOB, RAC1, NUP214, UNCX, ETS2, TLR4, MYD88, SRC, AR, WWOX, TMSB4X, LCK, RAB8A, DMTF1, CAVIN3, MAP3K8, RASA1, H1-2, RASSF2, DDX3X, RASL10A, LATS2, PRKCD, AGAP2, CSNK2A3, PARK7, BCOR, BRI3BP, NCOA3, CASP8, DAB2IP, FUS, PATZ1, FOXO1, ERCC2, MLH1, TFE3, REL, MSH3, NRAS, TAL2, RAF1, LEMD2, MRTFA, EXT2, PLCB4, PIM2, EPHA2, ZNF750, CD79B, EVI2A, KDSR, NBL1

Column: 13045_2022_1291_MOESM14_ESM.xlsx-Table_S2D-Significant_positive_cis_effects_in_CNA-mRNA_of_chromosome_5p
Genes (26): MYO10, NSUN2, BRD9, TRIP13, DROSHA, MTMR12, CEP72, GOLPH3, SDHA, NDUFS6, SLC9A3, SRD5A1, CCT5, NIM1K, CCDC127, MED10, PDZD2, TRIO, EXOC3, MRPL36, CLPTM1L, PLCXD3, SLC12A7, IRX4, ANXA2R, ZBTB35

Column: 13045_2022_1291_MOESM14_ESM.xlsx-Table_S2D-Significant_positive_cis_effects_in_CNA-Protein_of_chromosome_5p
Genes (30): NUP155, LPCAT1, RICTOR, SLC12A7, BRIX1, TRIO, C9, TARS1, CLPTM1L, FASTKD3, C6, C5orf22, NADK2, CMBL, NNT, SUB1, PDCD6, OXCT1, PAIP1, DROSHA, ZFR, SDHA, MTMR12, WDR70, FBXO4, NSUN2, GOLPH3, TRIP13, MTRR, NIPBL

Column: 13045_2022_1291_MOESM14_ESM.xlsx-Table_S2E-Significant_positive_cis_effects_in_CNA-mRNA_of_chromosome_7q
Genes (16): POLR2J3, PRSS1, MBLAC1, LAMTOR4, GALNT11, ALKBH4, POLR2J2, ZNF783, MOSPD3, POM121C, CPSF4, MDFIC, EPHB6, RASA4, ZNF777, UFSP1

Column: 13045_2022_1291_MOESM14_ESM.xlsx-Table_S2E-Significant_positive_cis_effects_in_CNA-Protein_of_chromosome_7q
Genes (58): UBE2H, BRAF, HSPB1, ANKIB1, SYPL1, UBN2, ALKBH4, SLC4A2, MEPCE, ARMC10, AKR1D1, GSTK1, GTF2I, VKORC1L1, SLC25A13, SSBP1, SRPK2, DNAJC2, ZC3HAV1, ASL, FIS1, BAZ1B, STEAP2, SAP25, REPIN1, POR, PDAP1, CALU, ABHD11, ABCB8, SND1, CHCHD3, ZKSCAN1, AASS, SLC37A3, DLD, CDK5, EIF4H, PDIA4, TNPO3, PEX1, CASP2, TBL2, ELN, MDH2, RHBDD2, GTPBP10, RHEB, TRIM24, NOS3, UBE3C, AHCYL2, EPHB4, CHPF2, TSC22D4, FAM185A, AKAP9, PUS7

Column: 13045_2022_1291_MOESM19_ESM.xlsx-Table_S7A-Unnamed_1
Caption: subsequently analyzed by pathway enrichment to characterize the associated biology (Fig. 7B; Additional file **19**)  Additional file 19. Table S7: Differentially expressed among immune clusters. Related to Figure 7, Additional file 7: Fig. S7. A. Gene analysis by WGCNA. B. Pathways upregulated in modules. C. Genes were screened from the MEblue module. D. Genes upregulated in each histologic group. E. Pathways upregulated in each histologic group
Genes (400): CIAO2A, MCEE, LNPK, LAMP2, TMEM222, MYH14, SERPINB4, CFAP298, HEATR5A, PDCD6, DHRS9, PRKAA1, NDUFA2, SRM, SUCLG1, MGAT2, COXFA4L3, SH3BGRL3, TRPM4, NMT2, RGL2, CLCA4, PRDX5, TMCO1, IDH1, APOOL, EIF2S2, WDR44, ICMT, NEDD4, UQCR10, CPNE2, COX7A2, LRRC8A, ERBIN, KDM1B, USP40, STK38, FUCA1, CDC42, WFDC2, DNPEP, UBE2H, GPX1, PPP1CC, CYP3A5, DLD, DDRGK1, SLC61A1, PTPA, STK17B, NPC2, VMA22, MECR, CAPN1, TIMM44, DGKQ, ATP5IF1, FH, CORO2A, RFT1, GSTK1, CROT, TMPRSS4, LSG1, GGCT, COMT, PROM2, ADH5, ENDOG, MDH1, CASP2, EHHADH, ERP44, MTMR14, PRKCI, LETM1, CAPZA2, EPS8L1, CNP, DDOST, ALG6, SEC24B, IDH2, AK2, NDUFA11, PDXK, HEXA, PLEKHH3, ACAA1, ATP5F1A, AP2A1, ERGIC2, ATP5F1B, GUF1, WDR11, CTSD, SETD3, SIL1, OPA1, DHCR24, DHRS3, ARMC10, SORD, RAB14, ANXA9, CAPZA1, ALPL, MTFR1, BCL2L13, ASAP1, CSNK1G1, HOMER1, PIGO, CDK7, CMPK1, UFL1, RUNDC1, NPTN, PKN2, SPTLC1, PI4K2B, HIBADH, FAM3C, NIF3L1, CEACAM1, SCPEP1, SCFD1, PDCD10, CEACAM6, ARF6, CAPNS1, ALDH1L1, MCCC2, NSF, LSM5, NANS, GTF2H4, ATP6V1F, SBDS, MYO5C, ALG2, YIPF3, SLC25A5, APOD, PDCL3, UBXN4, TMED3, ISOC2, RNF170, EPHA1, SCRN2, CTDSP1, PPL, ETF1, TMED10, PAPOLA, MAN1B1, TECPR2, ANXA4, MT-ND5, C1GALT1, POLDIP2, RER1, STK39, FRK, MAN2B2, NDUFB6, ENDOD1, MTFR1L, DNAJC11, TMED2, LYPD3, TRAPPC11, AP2A2, FAM3D, PDPR, REL, PSMD12, NFKBIE, ATP5F1C, MRPL2, SCRN3, GPD2, VPS4B, GTF3C3, ERLIN1, CLDN1, VDAC1, TGFBR3, SPRYD4, NADSYN1, GTPBP6, AAGAB, SLIRP, PLBD1, PADI3, MUC4, RSF1, TMF1, EXOC4, MALT1, FCHO2, MIA3, COG2, ARF4, B3GNT3, ARPC5L, NUBP2, MAL2, GFUS, HSD17B12, WDR1, LSM1, LIMK2, SCLY, PTGES2, IKBKB, PIGK, PEX6, TMEM165, GTPBP10, TECR, FLII, CERT1, XIAP, GLMN, FBXO38, NAPRT, FUT8, SPTBN2, SDC1, PPA2, PRPF40A, MIA2, ATP5ME, COMMD7, EIF6, RAB3D, SCFD2, NDRG2, AP1S1, NARS1, UBR5, H6PD, TMEM205, PSMC2, USP6NL, RAB43, TPRG1L, FIS1, RMDN3, IARS2, TTLL12, NME3, CLIC1, COQ8B, OSBPL8, GALE, RAB1B, OGDH, SH3BGRL2, VDAC3, IVD, CUL9, MAP3K6, ETFA, VPS37B, NAPA, RAB38, ARF5, CEACAM5, TEP1, MUC20, FASTKD4, EPB41L5, STT3B, PDXDC1, ACSS1, MRPL44, ATP5PO, TMLHE, COG6, RAB1A, PAXX, SERPINB3, GNPDA1, LPCAT4, LONP1, UQCRC1, ACO2, SNRNP200, TMBIM1, MAP3K5, SNX29, MRPL19, ASAH1, MRPL21, EEF1B2, MEAK7, ECHDC1, EML2, ABHD17C, SERAC1, ERGIC1, BAG1, ABHD11, EFHD2, PLEKHA2, PNPO, SERPINB5, MRRF, KYNU, MACC1, NUCB1, GALNT3, ACBD3, EPHA2, TM9SF2, DNAJC16, HSPA4, NIBAN2, PLAT, TMED1, EPB41L4B, FHIP2B, PDK3, MCCC1, NDUFAB1, STK25, DLAT, BST1, TOMM40, MRPS18C, MTX2, TSN, SLC44A2, HEBP2, HINT2, POLD4, LGMN, NEDD4L, CALML5, CTSH, MYO19, CYB5R4, GNG12, UBE3C, VWA8, GLUL, FARP2, MRPL40, TAX1BP1, MYO5B, IMMT, NUDT19, CD82, SLC25A6, VILL, ARPC4, LRRC8E, RASAL1, B4GALT1, MICOS13, TM9SF4, EVPL, CTNND1, AP2S1, CANX, RPN2, ARL1, PADI1, UQCRFS1, OCIAD2, ERP29, ALG3, TBC1D23, PEX26, PECAM1, OXR1, SHPK, SLC25A4, TUFM, NDUFA8, HINT1, SYPL1, CARD19, IQGAP1, PSMC5, BPNT1, SYTL1, UPP1, ADH7, KIAA2013, SQSTM1, SNX5, ATP9A, BDH1, ECI1, RNPEP

Column: 13045_2022_1291_MOESM19_ESM.xlsx-Table_S7A-Unnamed_2; 13045_2022_1291_MOESM19_ESM.xlsx-Table_S7C-Unnamed_1
Genes (602): MYH9, MYO1E, C11orf68, IKBIP, GLTP, PDLIM5, LMCD1, EXOSC10, HOPX, PDLIM2, KANK2, FBLN2, ORM1, COL21A1, ITIH4, GPX8, EVI2B, FHOD1, HP, SRPX, CD248, COL5A2, GNAI2, AIDA, TBC1D2B, ALB, COL12A1, PTPN11, HTRA1, MAPK1, C17orf58, APOC1, FBN1, TTN, CNN3, APOE, FKBPL, LBH, HEBP1, TBC1D2, PHYKPL, GPC6, CHKB, L3HYPDH, DEPTOR, LAMA3, CHPF, APOL1, MYL9, MMP14, SERPINA1, C8A, MMP2, CALD1, GPCPD1, RNGTT, SBSPON, ITPRID2, OLFML1, CMA1, TMOD1, VIM, RAP1A, PLOD1, EHD1, TRIR, ACTBL2, NXN, ITGB4, MFAP2, ASPN, PLOD3, DYM, SH3GL1, FAM114A1, NES, PPBP, IVNS1ABP, DNM1, PCNA, SEC13, ACAD8, TRIM47, ITGA11, CDH13, APOA1, A1BG, FGFR1OP2, GSTM4, GUCY1A1, THBS2, FGB, TAGLN, LTBP4, SEMG1, THSD4, NID1, RBP1, ANTXR2, CDK9, SERPINF1, LAMA2, FGA, SERPINA3, CFL2, BCAS3, SNX18, C1QB, EEF1A1, CNN1, HOOK3, PNP, MFGE8, LAMA5, GFPT2, CYFIP1, EIF3B, SGCD, MMP19, PDLIM7, SYNM, GET3, POTEI, PDIA5, ACSL3, LOXL1, NR3C1, MYADM, MYL6, LOXL2, SMTN, SORBS3, SEC31A, MAP1B, TPM4, SURF4, UBFD1, COL14A1, HSPB7, GBE1, OSBPL3, LAMB3, RAB27B, CPB2, MRC2, TGFB1, CHI3L1, HSPB6, PPP2R5B, RETSAT, CDS2, OLFML3, GMIP, CELSR1, MMP12, HYCC1, COL6A3, LBP, SH3GLB1, DGAT1, SOD3, EFEMP2, SEC24D, JPH2, PPFIBP1, PSTPIP2, CARS2, POLR2G, LTBP1, GPX3, TPM1, CSNK2A1, NCOR2, EBNA1BP2, COPB2, TMSB4X, CSRP1, C1QC, OGN, LMOD1, CFH, CAPZB, TNXB, WNT5A, MRPS18B, GRHPR, LTBP2, HDLBP, PTX3, RHOC, CNPY4, UAP1, DYNLT1, TLN2, NAV1, APCS, CHMP4A, LMNB2, COL6A2, PIP4K2A, HSPG2, CFI, ITPRIPL2, CP, BCL10, CD93, CNTN1, DIAPH1, F9, ANGPTL2, NEXN, ZYX, ARHGEF1, CD59, TRIM16, ENPEP, ARL2BP, PIK3CA, VCAN, TGFBI, NIT1, PPP1R12B, SPARC, IRAG1, FBLN1, LAMC1, SPARCL1, PRELP, COMP, SH3BGRL, SNF8, NNMT, DCN, EMILIN1, MAP7D1, AMPD2, STX4, GGT5, MYH11, P3H4, ANXA5, LAMB1, ITIH1, PRKG1, COL3A1, APOC2, HSPA12B, BPI, CLEC11A, PRRC1, COL1A2, IGFBP7, SERPINA6, DNAJB4, TGFB1I1, DAPK3, ACTG1, WASHC4, PLXND1, PDLIM1, TLE3, RABL6, ARHGEF17, P3H3, SPON1, DMD, MXRA7, LPCAT2, CILP, ANTXR1, PRKAR1A, SYNE3, RUSF1, FILIP1L, SLC35E1, CPQ, KRAS, RAB23, LRRC32, MYLK, COL5A1, SFRP4, TNC, PHLDB1, ATXN2L, CPA3, GNB4, TPM2, DES, KCTD12, PTGS2, CAMSAP2, CLU, PCOLCE, TF, AEBP1, CEP170B, FLNC, PALLD, PXDN, GOLIM4, NFYC, ITGA6, UCHL1, PLD3, QTRT1, PLA2G2A, LAMA4, BSG, UTRN, SEC61G, AGRN, COL6A1, TIMP3, DYSF, MXRA8, RRBP1, ITGAV, NFKB2, PTGIS, LPP, SORBS2, WAS, RUFY1, BAG2, ISLR, ARFGAP3, RARS1, CAVIN1, ENG, RSRC2, HPX, ADAMTS4, NIBAN1, ARID5B, AOC3, P3H1, MAP1A, COL4A2, CFB, GNAI1, PARVA, PAPSS2, MCAM, C1orf198, VPS13D, ARHGAP1, MYO1C, SRPX2, NRBP1, ITPR2, TMBIM6, FLT1, APOA2, ELOC, RSU1, SELENOM, LOX, DPYSL2, EMILIN2, CD44, APOH, RBKS, FERMT2, C3, NDRG3, COL4A1, HRG, CST3, CAVIN3, REXO2, DNAJC8, ARSB, ITIH3, PTGS1, COL1A1, RARRES2, CCDC86, UBE2J1, TCP11L1, DPT, VTN, FTH1, SFXN3, ECM1, DUSP3, TRIM21, ITPR1, TINAGL1, COL4A6, MAOB, PTK7, AKR1A1, LRP1, CCDC80, NMNAT1, BICD2, CALML3, PGM5, ALOX5AP, AGT, COL18A1, ITGA1, CPN2, PGM2L1, CPZ, ITGA7, PHKA2, MEF2D, ELN, MMP11, COLGALT1, COL17A1, SEC23A, BAIAP2, ANKRD13D, SLMAP, COL7A1, SH3BP4, FNDC1, P4HA2, TES, COL8A1, HTRA3, CPXM1, SYNPO2, RCSD1, PLOD2, C8B, SERPIND1, NID2, FHL3, CORO1C, SH3PXD2B, SH3D19, LRG1, RETREG3, LUM, RAB6A, DPYSL3, TNS1, SH3PXD2A, SULF1, DSG2, AFM, GPX7, RTN4, PDLIM3, C5, SYNE1, CRYAB, DOCK9, SERPINH1, ANXA6, TNS2, RWDD1, CSRP2, TIMP1, PODN, TNS4, TPPP3, MYL6B, A2M, ACTB, MYO1D, AP1S2, SMG9, STK10, FBLN5, CTHRC1, FGG, RTKN, HAAO, PVR, PLAUR, TAX1BP3, NAMPT, ITGB5, CALU, FKBP7, PLEC, MFAP4, RBM34, CAB39, SERPINC1, C1S, SERPINA5, PABPC1L, ITGA5, MAPK14, MYO1B, TRIM3, FHL1, FBXL8, FABP4, CLSTN1, RRAS, DIP2B, SERPING1, PPP1R12C, ALDH1A3, NF2, G6PD, LMF2, TMEM119, C9, ATP8B1, ZNF207, CLEC3B, PPM1F, GC, CRTAP, CDK5, C1R, FN1, VWF, KLC1, MMP10, NCK1, CLIP2, CERCAM, FMOD, CD81, POGLUT2, PADI2, CNN2, PLXDC2, ARMC9, RIOK1, ORM2, TPM3, PDGFRB, VWA1, C7, C6, GSN, PGLYRP2, MAPKAPK2, F2, MICAL2, BAG3, SNX3, APOB, PKLR, ACTN1, TUBB6, PIK3R2, SORBS1, CLIC4, COL15A1, EHD2, LIMS2, PPP3R1, EFEMP1, FLNA, MYH10, CAV1, RCN3, IBA57, SCAMP3, PPP1R18, TP63, KLKB1, CAVIN2, CSPG4, IGFALS, CYB5R3, ABR, CYP7B1, EPDR1, THBS1, BGN, THY1, C4A, VPS13B, AMBP, ILK, RRP12, HDGFL2, ITGB1, PDLIM4, TBL1XR1, VCL, CAPN2, CDH11, GNAI3, ITIH2, ACSL4, CWC27, RNF123, PROS1, SIPA1L1, HSBP1, FKBP9, F12, MXRA5, SNTB2, TLN1, MMP1, LAMC2, PYGL, NPL

Column: 13045_2022_1291_MOESM19_ESM.xlsx-Table_S7A-Unnamed_3
Genes (520): LRTM3, FXR2, RALY, VCP, PFDN1, EXOC8, PRUNE1, CWF19L1, TARS2, SCP2, CDC50A, CD47, NDUFAF4, LGALS9, GEMIN6, SNX27, CTH, ACP1, RPL5, GDPD3, MAGED2, RTF1, RAI1, NT5C2, EPB41L3, QPCTL, AKAP12, SMC1A, MRPL28, NTAN1, ATPAF2, BICDL2, PMM2, HEXB, EXOC5, CGN, CDKN2A, PHYH, PSMD11, SH2D4A, IGF2BP3, AAK1, CERS2, YES1, TRAF4, ANKS1A, STS, TATDN1, RABEP2, MTAP, IDH3B, NFIB, EML3, ATP6AP2, MTHFSD, VTA1, RTN3, LAMP1, PI4KA, CHTF18, MRPL45, FAM50A, CC2D1B, NMT1, WFS1, NELFCD, TSC22D2, PGLS, H1-2, MCL1, RELA, CGGBP1, SLC25A24, CHAMP1, BCLAF1, GALM, ATXN3, NUB1, DCPH1, PTER, RHEB, OTUD7B, SNX7, BET1L, KIFC1, MYO9B, CDKN2AIP, CRABP2, WDR82, CACYBP, AIMP2, SUN1, TUFT1, PDIA4, ADD1, SPART, ELOB, ASS1, SWAP70, PLRG1, TRIP13, GALT, NEDD9, SPAST, TRAPPC5, ACO1, SLC25A22, MLH1, DCTN3, DYNLT3, IDH3G, RBM22, AK3, POLD3, RNF2, SMIM20, PLEKHA5, ACYP2, CRLF3, LTA4H, NAP1L4, UBAC2, NRF1, RAB5A, VPS4A, RPAP1, SNRPA1, KRT8, ATOX1, PPME1, PPIL1, RPRD2, BDH2, SVIL, SIAE, APPL2, TMEM160, ENGASE, C6orf132, PAFAH1B1, PCF11, ISCU, PTPN23, PM20D2, USP9X, ANKMY2, PAK4, SDK1, ERC1, PNISR, SENP1, CTNNA1, THEM4, NDUFAF3, HLCS, RPS3A, TOM1L1, PITPNB, PACSIN2, FNBP1, SCAMP2, PRKD2, ZFYVE19, MAP1S, DNAJC10, WIPF2, IREB2, C1orf226, ZRANB2, DHRS13, TBC1D5, CXXC1, EPB41, BET1, EIF4E, MRPS27, REEP5, CELF1, RDH13, C8orf33, PLAA, NDUFS5, LIN7C, PLSCR3, EIF3L, DIPK2A, CTTNBP2NL, SPINT1, APLP2, WDR83, MESD, PITHD1, MRPL48, EDC4, ARFGEF2, YWHAZ, VAMP8, SRP54, CPSF7, MRPL43, HTATIP2, SPG7, NMRAL1, CPD, CTCF, EPB41L2, CHMP2A, BZW1, VPS45, EPS15, PRPF3, SUMO1, UBE2V2, ZFPL1, CDH1, EFCAB14, PTRHD1, SPTAN1, TOR1AIP2, CNPY3, ATP2B4, MOB2, TXLNA, SF3B3, ZNF687, PTP4A1, DENND4C, MRPL20, CTBP1, ZGPAT, VMA12, VPS29, PRKAR2A, VASN, PSMD4, C1orf116, TACC3, DNAJC19, NOS1AP, TSNAX, GDI1, PTPN9, CEMIP2, PLGRKT, TIPRL, RAC1, WDR89, ADK, DENR, BPGM, GTF3C4, BASP1, HOMER3, INSR, PGM2, EXOC1, ALDH16A1, CHID1, UBA3, PNPLA8, KRI1, ADD3, CMAS, ALDH5A1, UBXN6, VPS26B, TMEM63B, KIFBP, H1-5, ZNF185, RHOA, AARS2, PSMB6, RCN1, MARCKS, AAMDC, LRBA, CLTA, USP19, NADK2, NUP62, SNX4, SLFN11, REXO4, MRPS30, AVL9, CHCHD3, XAB2, AAMP, AASDHPPT, GAN, RHOT2, TDRKH, SIRT2, FBN2, HMG20A, YIPF6, ERH, KIF5B, MAGT1, M6PR, SYAP1, PLEKHA7, LMO7, HMGB3, TALDO1, EPN2, HS2ST1, TBC1D10B, ATP6V1C1, ATP13A1, ATP11C, MECP2, NR2F2, GSPT2, EHMT2, LEMD2, FNBP1L, RPS25, SETD7, SMS, LMNA, NOSIP, SRC, PLPP6, REPS2, HTATSF1, NECTIN4, GNB2, SLC5A6, UBR2, CASP6, PRRC2C, BCAP31, ERMP1, DYNC1I2, RNH1, NAXD, MRPL14, KLK3, HDAC6, NME7, ODR4, RABGAP1L, TACO1, CADM4, GPNMB, SNRPF, SKIC3, MCTS1, NOL9, TMUB1, VPS35, HSDL1, NT5DC3, GOLGB1, CHCHD5, INTS6, DNAJA4, ATP5PD, ARL6IP1, TACC1, ATL1, GNAQ, HS1BP3, SARNP, SPAG9, STXBP3, TSLIG3A, GATA3, ARPC1B, TOLLIP, LMAN2, VPS18, BCL2L1, PLP2, MLF2, POLR2E, PACSIN3, ARL8B, RBM14, POLR2B, ZMYND8, MARCKSL1, MAGI1, TFG, ATP5PF, NCCRP1, NHP2, CCDC93, DNAJC2, SLTM, NDUFA3, MRPL53, CCDC88C, DCK, LCLAT1, MAPK3, ERI1, SAE1, CBFB, ATP2B1, MRPL9, AKR1B1, NUDC, CIAO1, COX5A, IST1, TOR4A, CYTH2, HDGFL3, S100A13, WASHC1, UBTF, GMPPB, GOLGA3, ERAL1, PDAP1, ACSL1, MRPL27, MRPL58, DLGAP4, SHTN1, DDX28, PIGS, HPRT1, RAMAC, MED8, KRT18, DRG2, MGST1, CD9, MORF4L2, ILKAP, AGL, TPP2, TIAL1, EI24, PI4KB, ATG16L1, GRHL2, ARPC5, S100A11, SUCLA2, RAB22A, ZPR1, PRPS2, PUM3, ACOT13, DBNL, MRPL32, PCNP, SPINT2, MTA2, RHPN2, RPL29, COX5B, SNX12, IER3IP1, COPS7B, STK26, ARHGEF16, EPS8L2, RFC3, DNAJC13, AIF1L, AP1M2, CCT7, BZW2, MAPK7, EML4, HTT, SLC67A1, LYSMD1, TMEM65, SPTBN1, CCDC97, RAD50, ACOT11, XPNPEP3, TRAPPC4, XRCC4, NDUFB11, VGLL1, IRF5, SYNJ2, PMPCB, UNC13B, RAB4B, NUDT2, ESYT2, RUFY3, AGAP3, ATP7A, PDCD6IP, THUMPD1, RIC8A, CCDC6, COX7A2L, ARMCX3, CYB5R2, ARID1A, MRPL23, VPS41, WDR48, VPS28, TMEM167A, ARPC2, TMEM33, ANKZF1, UCHL3, SEC61B, NDUFS7, PKP2, BLOC1S3, SRSF6, ACOT9, ACADS, EARS2, MPZL1
